Source: Rummagene, which extracts columns of genes from supplementary tables. Genes are given as human symbols even where the study used another organism, and not in the table's order.

Genes (108): RORC, MMP9, RHOH, TNFAIP6, SAMD9L, ISG15, PDLIM7, BST1, H2AJ, IFITM1, IFI44L, EBF1, BST2, RSAD2, STAB1, PTAFR, POLR1C, ETV7, EMILIN2, PLAU, OLR1, SLC5A3, UBE2L6, XAF1, UBTD1, ITGB5, CD274, PECAM1, CHN2, ITGAM, GRN, NLRP12, ADAR, GNLY, CD163, DUSP6, S100A12, OPLAH, SULF2, PTGS1, PPARG, NR2C2AP, LMNA, PLIN3, SLC35F2, ATRN, FLVCR2, C19orf12, CTSA, CEBPA, TIMP2, CDA, CR2, IL4R, PPP3CC, SP100, MX1, HOMER3, H1-0, PML, TSPAN13, OAS3, ALDH1A1, EIF2AK2, IRF7, CUEDC1, QSOX1, FCAR, EPSTI1, PID1, SH3BGRL, GLIPR2, RTP4, TAP1, CYP1B1, TSPO, PARP9, IFIT3, YWHAH, PLBD1, KIAA0040, SORT1, SP110, IFI44, VIM, TDRD7, S100A8, BIRC3, STAT1, CTNNA1, SLC27A1, SIGLEC9, DDX60L, TP53I3, BRI3, AIM2, CXCR5, AGTRAP, PIK3C2B, OSCAR, PLXDC2, AP1S2, OAS2, HK3, STAT2, CD14, KCTD12, HSPA8
Column: mmc4.xlsx-Supplementary_Table_4-Unnamed_1; mmc1.xlsx-Supplementary_Table_1-Unnamed_72; mmc1.xlsx-Supplementary_Table_1-Unnamed_102; mmc1.xlsx-Supplementary_Table_1-Unnamed_113; mmc1.xlsx-Supplementary_Table_1-Unnamed_145; and 1 more
Caption: Supplementary data 4

Genes (1827): SRC, SLF2, FCHO2, ZNF436, CMTM4, RPP30, SNX29, ANKAR, DOCK4, NID1, ST3GAL6, TARS3, SLC67A1, THEM5, TBCEL, ART4, MACROD2, CHAC1, FRMD4A, TRPM2, SETD4, FBXO2, HAX1, SLC6A9, AP1S2, DBF4, KIAA1671, ITGA2B, DYRK3, ZMAT1, DEFA3, WDPCP, IKZF3, ETV7, SH3BGRL, ZNF831, WDR33, OLFM4, GPRC5D, CNNM3, TAPT1, PPARG, GAS2L1, RTN3, PADI4, KMO, SGK1, MS4A6A, MRPL44, MRPL35, ZNF594, PIK3C2B, METTL15, RPUSD2, FBF1, CDT1, SNX21, SIRPB2, GADD45A, TPST1, OSBP2, NLRP3, EPB41L3, ZNF569, HLA-DOB, CORO1C, PECAM1, GBP4, TULP4, TGM3, ERLEC1, CDK14, DPYSL2, CLEC1B, OSBPL6, PNOC, INTS6, RORC, TRIOBP, CDKL1, GPR174, CPEB4, COL17A1, GEMIN6, FCAR, RFESD, RPH3A, CEBPA, GPX5, CARD9, TUBB3, PNKD, TNFAIP6, ZNF662, PRKCE, UBTD1, TIMD4, PLEKHA5, ZNF345, FECH, DDX60L, TIMP1, ITLN1, CD1C, EVC, ZNF547, SOCS2, CCDC50, VASH1, C2orf42, AGBL2, PCBP4, TMEM170B, DHX58, C10orf88, CLEC17A, RTP4, GBP3, PLEKHF2, CLK4, GFPT1, SLC24A4, LAG3, UNK, CDC42EP1, FANCF, SACS, PGM2L1, SLC25A26, KIF20B, HACD3, DIPK1A, CXCR6, FANCM, BACE1, SPATA6, HRK, HIP1R, CELSR1, TPD52, LEFTY1, ZNF212, ZNF572, NXPH4, TARM1, VPS36, ZNF296, ZNF439, FAABTP, DNAJC22, SOCS4, ZNF236, ZNF621, APC, COA3, POC5, XCR1, EVA1A, ZNF57, HBE1, ARHGAP24, ZDHHC23, BPI, MCEE, CBLN3, CCDC149, IRF7, THAP6, DUSP3, IQSEC2, VCF2, QSOX2, TRIM56, IFIT1B, C11orf24, VAV2, SH2B3, YIPF3, GZMH, CHIT1, CTSG, CRYM, CYP1B1, CBR1, MPRIP, SPR, TMX2, BANK1, SHTN1, ITGA5, MARVELD1, APOL1, LTF, GLB1, ZBTB41, PLAU, TGFB1, LAMP3, PHACTR4, ABLIM2, APCDD1, HS3ST1, H2AC15, SUGCT, DRC12, E2F2, RSRP1, FAM81A, ZNF691, THBS1, IFITM1, ZBTB32, SLC49A4, TM4SF5, ABCD2, DENND10, RNFT2, ESPL1, PDGFC, GPR84, GRK2, PLEKHG1, MYO7A, SMPDL3A, DCAF8, CERCAM, HLA-DQB1, CD274, SULT1A4, FAM20C, SMAD3, G6PD, FSTL3, IFNAR1, GPBAR1, MYCBP2, OBI1, ZNF678, MOB1B, C10orf105, HHLA1, NTS, MICAL3, SKP1, GCNT1, SMC6, CPNE2, VCPIP1, ACSS1, GON4L, MYL9, MBD5, CYP2U1, CDK8, LCN2, UVRAG, RHCE, TIMP2, TAL1, SAV1, LATS2, SLF1, EIF4EBP1, CYB5D2, TST, SDC1, MESP2, RBM11, MYO1A, EPOR, NIPAL4, MICU3, HOXD13, DTL, ATG4B, TSPAN3, NUP85, TSTD2, DMXL1, IFITM3, HPR, TLR7, CLEC11A, HLA-DMB, CFP, PARP9, TMEM91, BLNK, DHFR2, STEAP3, FCMR, LOC400499, PITHD1, BET1, UPF3B, DYNLT4, LRRC2, XIAP, CDKN2D, GABRE, CITED4, INPP5E, CDA, CC2D2A, ACTG2, EPC2, APOBR, ICAM5, FBH1, SASH1, NT5C, LILRA2, C9orf153, GNAQ, COBLL1, IRAK3, IMPA2, YOD1, SLC6A6, PLEKHG7, SLITRK4, ABCB9, TARP, SLC35G5, DISP1, MSRB2, P2RY1, CNNM4, ICAM4, VEPH1, CA4, SP100, SPMIP5, BEND2, CREG1, SLC6A4, YIPF6, TRMT112, ADM2, OASL, ZNF202, ENAH, PRDX2, CHI3L1, GNRH1, VPREB1, FCRL6, FBXO21, PRDM1, TFPI, FRMD4B, DIRAS1, SP140L, GNLY, CMTM5, IL2RA, WNK2, SLC22A16, RALGPS1, NIBAN3, ABCA13, SEMA3F, IFNLR1, CNOT4, NAGA, RABEP1, SLC2A9, THAP3, IL40, VEGFB, SIGLEC1, MRPS17, ZNF567, MEAF6, CHN2, JCHAIN, GFUS, SLAMF6, MET, ATP2C1, KDM4C, SH3TC2, CLEC7A, PMP22, CEP128, MOSMO, TSPAN1, VIM, SAPCD2, HCFC2, C19orf38, SLA, PPP1R15A, PDGFA, PLCG2, GPX1, SLC30A4, PABPC1L2B, RNF14, LY6E, GYPB, CNTNAP2, IFI44L, USP37, IQCB1, ZNF585A, TNFSF10, GRN, PDE4DIP, RAB39B, STAP1, SERPINB1, NOD1, MUC6, PPP1R14A, CCDC32, CORO2B, HOMER3, RAB11FIP3, STAT1, SLC31A1, PEAR1, ELOVL4, PLAG1, SLC25A12, CCL3, BTN3A2, FAR2, CCR6, PLEKHA2, RNGTT, HPSE, STRBP, MOSPD1, CHPF, ZBP1, TNFRSF17, CIT, GABARAPL1, DLG3, KIF21A, WHAMM, KLK1, ZNF420, ZNF91, THAP2, COL4A4, CHP2, ITGB5, NHS, PGLYRP1, PLEKHG4B, C12orf60, ZNF608, IRF9, ZNF850, WDCP, BEX1, MTRFR, BST2, DOK7, SLC32A1, NEK4, INTU, AFG2B, FCRL3, MKI67, CDCA7L, LEPROT, OXTR, ITM2C, STOX2, ZMIZ1, DCP1A, WASF1, LOXL2, MIER3, DENND5B, UBE2H, MOXD1, TBC1D12, SIMC1, EVC2, LAMB2, ZYX, LRP1, DDIT4L, PLK3, ZDHHC21, OAS2, WFDC2, USP12, TAP1, MGA, MAP9, MAP3K14, XPA, TLE1, PCDH9, DPM3, PDE6G, KIF13A, FGD4, HLA-F, MSRA, NHSL3, ADGRD1, RTN1, EIF2AK3, PREPL, STMP1, HSF5, LGALSL, RHAG, CAPRIN2, C1orf198, CYP27A1, CLK1, CYB561, ZFP14, ZEB1, FCRLA, RHOG, ZNF419, ACYP1, ZXDB, HSPE1, TREML2, FAM177B, SBDS, VAMP3, MPC2, RELL1, SOWAHC, EGF, NLRP12, VENTX, TANK, MRM1, SLAMF7, AMPD2, FNDC11, FKBP11, NOS3, MMP8, SHISA4, PLAUR, CCR5, GABARAPL2, CD14, GPR162, SLC22A23, IFNG, LRRC32, C19orf12, RHEX, SLC39A11, FNDC5, SLC19A1, SLC25A4, CMTR1, KRTAP10-9, CLEC10A, FANK1, SNCA, PROS1, TRANK1, ZNF33B, CST5, LMO7, KANK2, PRAM1, HIPK2, TUBE1, PIGC, SHISAL2A, DPCD, SETBP1, ACOX2, PARP15, CFAP97, TAL2, AGAP3, IGSF8, SP4, GBP5, MGST1, USP11, CSHL1, B9D1, OLR1, EMC3, IL7, AIF1, CEACAM8, CXCL9, RASSF1, ADRA1A, RPS4X, PRTN3, ARG2, USP32, SNAPC5, CLEC4G, CD37, PTPRCAP, NRG1, CD79B, DDX20, ZNF19, IGFBP4, PAQR5, SMARCD3, GNA15, S100A8, TRAPPC10, CYSTM1, TTC21A, BCDIN3D, CYP2S1, ALG13, ZXDA, KPNA5, PLD3, ADAM15, ASNS, HVCN1, PNPLA7, SVOPL, CPNE7, PLSCR1, TRIM22, GARIN1B, GP9, ORM2, CYTL1, DIP2C, MRGPRX3, C16orf96, DDX60, WFDC1, ABCC3, CD38, KCNJ2, IER3, JADE2, RUFY2, KRTAP10-6, HERC5, SFMBT1, TSPAN9, CCDC127, LAPTM4B, TSPYL2, BEX3, TCP11L2, KEL, CYP2D6, SIGLEC9, SERPING1, KLF9, ASPHD2, SULF2, TDRD7, FOXO3, ATP1B1, SLC23A1, IFI44, SLC35F2, DLK1, PDCD1, SPATS2L, ZRANB2, USP18, RIGI, MPL, ADORA2B, BCAS4, SPOCK1, TPP1, FKBP1B, SLC27A1, TMEM263, GSTM5, RTTN, NDST1, RFX5, BNIP3L, WNT1, TBKBP1, TOGARAM1, IFIH1, CAMK2N1, NINJ1, PELI2, SPNS2, FNBP4, IFIT5, GNG7, ALG2, S1PR5, ISG20, HSPB3, SEZ6, FOLR2, IMP3, SIGLEC6, KLHDC7B, CACNA1A, PHF11, MMP1, FBN2, CD70, CCPG1, UBE2E3, MRFAP1L1, EPSTI1, ZNF107, CPVL, DNASE1L3, TLR9, NUAK2, ARHGAP40, ZNF721, TAAR8, FCRL1, FAXDC2, ZNF280B, C1orf116, OAF, TIE1, SP110, ZBTB5, EEPD1, ZNF337, MTMR11, ZHX2, TMEM260, GABRA3, IGFBP2, ESS2, TUBB1, BEND5, MBLAC2, THEMIS2, SYNE4, KLF8, DNAI2, PPP3CC, DMAC2L, ASPSCR1, CMPK2, ZNF350, S100A4, LOXL3, FFAR2, ABCC10, TECR, MAMLD1, KDM6A, BEND4, SPATS2, NINJ2, ATP9A, CDK13, BAMBI, PEPD, PRICKLE1, TRMT13, TAF1A, HEMK2, NSUN3, TRAF5, ZNF84, MIXL1, LGALS2, CASZ1, ZNF780A, ZNF540, MCAT, PAOX, CIDEB, GNG3, HK3, NPL, BMP6, RIMKLB, RALGPS2, RBM12B, ATP6AP2, NUP88, CXCL8, FBXO8, HLA-DRA, CXCL1, USP15, FCGBP, METTL4, LILRB4, P2RY6, STAMBPL1, PXMP4, TMEM40, BCL7A, ARID1B, IQCJ, MYB, HAAO, PAQR9, NPHP3, ZCCHC18, CDKN1A, SYT17, TOB1, ZNF516, CCR9, ZNF250, DTX1, TMEM62, STOM, ADAMTSL4, IL17A, PMEPA1, IL1RN, MTAP, STAT2, GCSAML, SAMD9L, PARD3, DERL3, HMOX1, ZBTB47, FZD5, TMEM25, CLCF1, SORBS1, BACE2, MAX, PSEN1, SP140, TEFM, RHCG, CD36, CPAMD8, SLPI, MMP9, CIITA, HSD17B7, GDE1, PDRG1, CCDC174, YARS2, INSR, TCF3, MSMP, CSH1, ZNF681, PLB1, ZFP3, MYCN, ZNF70, TSNAX, BIK, CTNNBIP1, IL18, CSF1R, NEIL1, COQ10A, RCVRN, CTBS, BTN3A1, UCHL1, MPIG6B, ISG15, TMPRSS7, TMEM158, ZNF232, CD163, ZNF530, PATL2, NET1, GGT5, ISCA1, ALDH3B1, ITPR3, S1PR3, CD1A, NR3C2, TGOLN2, POU2AF1, AHR, ZNF644, MGAT5, HHEX, CD33, PSME2, TBC1D8, PHF1, TLR10, PRKAR2B, RADX, HOXA9, DIAPH3, CD19, DNAJA1, CXXC5, QRSL1, SCN3A, FGFBP2, ZNF709, ZSCAN5B, ATP8B4, LY6G6D, TNFRSF13C, TXNDC11, SHLD1, FHL1, COL20A1, MX2, OPA1, AMOT, CTDSPL2, ARMCX6, KBTBD11, COL5A1, HGSNAT, PLXDC2, SOBP, CLEC3B, ITPR1, LTO1, MAP2, IGIP, DNAJB13, CLVS1, PDE4A, TRIM68, IL4R, MCOLN2, KCTD12, ZNF561, AEBP1, XAF1, HLA-DPB1, RALGAPB, TMEM239, XK, POLR1D, KCNH8, TBC1D1, NEFL, NIPA1, ZNF185, TIFA, TFDP1, MYBPC2, C1D, ICOSLG, RGS10, NXF3, TMTC2, ZNF318, ZNF92, GPR18, RUBCN, CDADC1, KATNAL1, CENPC, NOD2, BPGM, P2RY10, TAP2, RSU1, GIN1, CTTN, ZBTB9, KCNG1, DOCK5, TMEM39A, SYNRG, FCHSD2, ZCCHC2, ZNF268, UBE2V1, BBS10, F11R, FAM24B, ADAR, ASF1B, RAB30, SLC17A9, PARP10, RMC1, MEI1, OAS1, FCER2, RAB2B, MTSS1, MICALL2, ANO10, TMEM41B, ZNF441, CCSER2, GASK1B, HLA-DOA, PAWR, E2F5, CDKN2AIP, CNST, JDP2, ABCB4, FAM53B, HLA-DRB1, VEGFA, CPNE9, MFAP3L, IGF2BP1, GSN, CHAC2, MPHOSPH8, PPP3R1, GPT2, SLC8A1, FCRL5, DBN1, ID4, TCL1A, MBNL2, ZNF585B, EPM2A, TXLNB, RAB11FIP5, OAS3, EEF1A1, ZNF397, PDLIM7, RUBCNL, STAC3, LCMT2, NOC3L, KMT2E, P2RX1, PYCARD, INVS, ELL3, SDF2L1, PRG2, IL1R1, ARAP3, SH2B2, FHIP2B, MFSD1, LRRC25, GLDC, IRF8, GBP1, XKRX, PLAC8, SIRPD, EBF1, PPP1R14D, YPEL5, MANEAL, BFSP1, TREML1, GSK3B, ATRN, PLAAT2, SEMA4F, SERPINF1, FCGR2B, H2AC12, HSPH1, F2RL3, TRIM10, ANKRD35, TOM1, BST1, H2AC17, MAP7, GRID1, P2RY13, RXRA, BEST1, HP, ARHGEF11, PDE2A, ANKRD9, LTA4H, SYVN1, ARHGAP44, TLR2, GGTLC2, CLTCL1, FXYD6, PLPPR2, VPS33B, RAB25, PRRT4, TBC1D8B, PTPRO, CHML, AIM2, PHC3, KIAA0513, FFAR1, PKMYT1, CADM1, RNF217, RSAD2, POLR1C, CTSA, IGFL1, CACNA2D3, MAPKAPK3, RHOH, LDHD, TTC9C, ARL4A, MRPL32, SIGLEC7, RIN2, ZFP64, C1QTNF4, EIF2AK2, NAPEPLD, SLC30A1, COL19A1, KLHL14, BHLHE41, TMPRSS11F, ZNF532, TROAP, TTC39A, DUSP6, RBP7, STEAP4, PPM1B, RP9, PRICKLE4, PSMD7, PALM2AKAP2, BRF1, ZCCHC10, HLA-DPA1, PML, ITGB7, HNMT, SNX22, ZBTB39, MYBL2, ZFHX3, DCUN1D1, EPDR1, ROR2, BTBD7, TXNDC5, ZNF230, AURKB, PTGS1, GGA2, COL4A5, HMGN5, PTPRN, TIMM21, SLC5A3, CCR10, RAD54B, TRIM38, FSD2, TMEM156, AZU1, MAFG, ZBED3, GP1BB, MS4A1, C12orf42, ADGRA2, DMPK, ERGIC2, H2AC14, SPRED1, VSIG10, EGR1, PNPT1, UROD, CGB2, TRPM5, SPINT1, PTPRF, CCDC125, SERHL2, EDIL3, PRKACA, AIG1, RASGRP3, TBXAS1, MGST2, SULT1A2, GPAM, LARP4, SMIM3, LIMCH1, LOC728743, NAALADL2, FSCN1, WDR26, MANEA, EIF5B, FA2H, DNTT, BCAR3, PLA2G4A, ASB13, GFI1B, NFIC, XBP1, NCEH1, ADISSP, TSHZ2, ZNF614, MAP3K13, WDR53, VPREB3, DIDO1, MAFB, OSCAR, KHDRBS2, ATP5F1E, PXN, ZNF222, ACSS2, MYL4, MMP19, KLF12, STAB1, HBZ, DEFA4, TTYH3, ANPEP, KDM6B, FERMT3, C1orf56, GLP2R, MRPL58, TMCO4, ARMCX2, KALRN, DENND11, MEF2C, ZBED11, PKIG, CCDC191, TRMT1L, ABCC6, CHST7, SERINC3, KBTBD8, NBEA, CANX, CD52, E2F1, TBC1D10C, DDAH1, PRSS57, CORO1B, DNAH14, CEACAM3, GYPA, CMKLR1, SWAP70, AGPAT4, CEACAM7, EID3, CENPI, CPNE5, CABYR, SETDB2, OXSM, LAX1, YBX2, KIF1A, MMP11, GPATCH1, CUZD1, HERC6, HACD1, HK2, ALOX12, LAMP5, SLC15A2, FBXO28, ZNF543, LIPT1, CDHR3, CRISP2, BACH2, CD68, PRR5L, TCTN1, TMEM186, PAIP2B, NEK6, ZNF248, EAF2, CD300LF, FHL2, ZNF503, SLC44A1, ZCWPW1, KLF4, ADAM28, NMI, PACS2, AGPAT5, METTL22, CD200, GFRA2, RAB20, CST3, RABEP2, LTBP1, GPR180, TCL1B, TKT, SHISA5, ZBED2, RPGRIP1, HELQ, VIPR1, CA1, PTGIR, C2CD3, MAOB, GLUL, ZSWIM3, CCDC170, ZNF302, ZNF442, MDC1, CUEDC1, TNFRSF1B, SFN, THBD, ADAMTSL2, CD81, HEATR5B, CD74, FGFR1OP2, CR2, PPP1R9A, TSPO, WDFY3, ABITRAM, EMILIN2, TIMP3, ZFP62, NCKAP5L, RPA2, PDIA6, SLC35D2, SMAGP, KPNB1, NUP35, CSTA, CXCL17, HLA-DMA, ZBTB38, MMRN1, AHSP, MTRES1, AFF3, AGTPBP1, PLXNA3, ALDH1A1, GLI1, CDC45, IRS2, FCGRT, MPO, VCX2, NME8, CXCR5, IGLL1, YPEL4, EIF1B, ZBTB6, RFLNB, SLC22A15, RASSF4, CCN2, GFPT2, ZSCAN12, BPTF, PLD1, ZNF684, SLC45A4, SLC7A7, ZNF766, BTLA, PRRC2B, ALDH2, PTAFR, HID1, GP6, TP53I3, GGTLC1, JUNB, NACC2, CSH2, ZNF683, HIGD1A, CPN1, QSOX1, PVR, TLCD4, PRSS23, TP53INP2, PAX7, LAMC1, VIPR2, CRY2, COL26A1, PLBD1, AGFG2, KIF5C, TSPAN13, MRPS18B, ASTE1, CBX2, LCN10, DNM3, METTL18, NUGGC, ZNF485, PEX12, UAP1, NPAS3, LDOC1, CATSPER1, LARGE1, ITGB3, ZFAND5, MSANTD4, LRRC30, MANF, LRMDA, RAB13, RASGRP1, INHBB, TOP2A, DBH, ADAM19, CD72, KIAA0040, ELANE, DPYSL3, ATF3, OFD1, TSPAN4, YWHAH, NLRP7, ROR1, ASGR2, PGM3, GATM, CNPY2, TMCC2, SH3TC1, ANO2, FADS3, NRCAM, POLR2F, CAMP, C5AR1, CWF19L2, NCOA4, PURA, FCN1, AP1M2, FANCL, ITGAM, ZKSCAN7, IFIT3, DGKG, LTBR, PARVB, RNF11, IGLL5, ATP2C2, PSME4, EED, CD22, INHBA, POLH, ELN, SYT11, PLEKHA1, ZNF226, BATF2, LIPH, CLU, CYBRD1, MEOX1, CEP120, SGCE, RHEBL1, SESTD1, CHORDC1, FCRL2, EGFL7, DPF3, DNAJC6, TGFBI, MAGED4B, LOC100652777, MS4A3, PPM1K, CNKSR1, SAMD9, CETN3, SOHLH2, IFIT2, GAS7, RBM47, INF2, PICALM, GARRE1, SRSF1, RIPOR3, DUSP14, RBM4B, KCNQ1, FGD5, BMP3, RAB32, PARP14, MYO1D, MYBPH, MT-ND3, SLAMF1, CAVIN1, GYPE, TRIQK, MRNIP, BTN2A2, UHRF2, CDC27, BCL11A, MYO7B, H1-0, GPR141, FAM3C, PARP12, MOV10, ADARB1, UBR1, OSBPL10, ZG16B, IQGAP3, IFI6, DNAAF4, TUBD1, VDR, DPEP3, TNFRSF8, TCN1, SELP, PTX3, S100Z, COCH, HYCC1, ADGB, KMT2A, SLC9A7, KANK3, H2AC8, SOAT2, PKDCC, ZSCAN9, PDC, TBC1D2, LRIF1, CALML3, BLK, MRS2, USP9X, GLIPR2, ARG1, RHBDF2, PLIN3, SSPN, ZNF605, ST8SIA1, PALLD, LLGL2, TOP6BL, KCNN3, STAG2, ANKRD49, VWF, APOL2, HES4, MCAM, NUB1, C1orf74, HNRNPU, OTULINL, TET1, MTURN, NIBAN2, SEL1L3, ZCCHC3, CHMP5, MX1, ZIK1, OLFM1, BBX, MOB3B, KLRD1, CCL16, BTBD9, MIS12, PBX1, UGT8, PLPP5, DTX3L, OPLAH, SORT1, TFPI2, STARD5, DEPDC1, SEC11C, CD40, AMMECR1L, SMIM14, CA8, BIRC3, ITSN1, PRTFDC1, SNX25, CDCA7, EBI3, SFXN5, NT5C1A, KRR1, ARID5B, USP6NL, H2AJ, STEAP1B, LMAN1L, VCAN, CRPPA, CEP250, HOXC4, CASP12, PLXND1, NDST2, STAM, FAH, GOSR2, BGLAP, JAKMIP1, PAGE2B, TRUB1, SARM1, TSPAN7, MMAA, MCTP1, RAB3D, CCDC18, ADGRE2, FLVCR2, PTP4A3, AKAP19, ICAM1, RNF208, ACVR1B, B4GALT2, IGF2, CSF2RA, YAE1, FKBP9, TCF7L2, ZNF79, SIPA1L3, S100A12, UBE2L6, SPECC1, FAM184B, ZSCAN29, SPIB, PAGE2, SERPINB10, CD302, PJA1, BRI3, PLAAT4, ZMYND15, PTPRK, PDXK, PYCR3, CYFIP1, AUTS2, TACSTD2, CD93, CHST12, FBXO10, ZNF385A, IFI16, CLCN4, SYNPO, CTLA4, RSPH14, GDAP1, HYAL3, RHD, FOXP3, MPEG1, CACNG4, ASGR1, GOLM1, VCL, HSPA8, TNFSF13, PLXNB2, GZMK, SDE2, CPQ, WDR5B, DEFB108B, SERPINB6, PEG10, IFIT1, ZNF776, ABCC4, POC1B, GDF15, ORM1, P2RX5, IRF4, SLC25A29, ZNF816, TTC7B, HILPDA, CTDSPL, RRAS2, RNF130, BAG1, TCF4, KRABD5, CGN, FICD, STARD10, LMNA, WDFY4, PGA3, ADAP2, ZNF830, WDR35, UQCC6, TSLIG3A, SIRPB1, USP45, RETN, B3GAT1, SEC14L3, ZNF154, FKBP3, CPE, HELZ2, ERMAP, VCF1, SACK1G, USP24, TGFB1I1, PTCRA, ZNF304, PPP2R2B, SGCB, SLC14A1, CCDC33, RRAGD, TJP2, YPEL1, MAP1LC3A, CRIP3, ADAM23, PRDM4, PHLPP2, NR2C2AP, ZNF618, CRB1, SLC16A5, RAB11FIP1, CCL3L3, NLRP6, KRT1, FAM43A, HPS4, UHRF1, AGTRAP, PID1, MITF, TP53RK, CEACAM6, MLC1, PLA2G12A, IDO1, CD180, FAM124B, CTNNA1, GCSAM, SELENOM, HSP90B1, ING3, TENT5C, KRTAP10-10, TNFRSF10B, HESX1, NPTN, TLE6, AIRE, FHOD1, SERPINB8, MZB1, CLCN3
Column: mmc1.xlsx-Supplementary_Table_1-Unnamed_1
Caption: Supplementary data 1

Paper: PMC7959679 (part 1 of 3)
